Gene lists read by software from the paper's tables and supplementary files (Rummagene). Names were converted to human gene symbols, whatever the organism studied; row order is not kept.

Genes (12): ATP5F1A GCLC GPX1 SOD1 SLC2A1 SOD2 NQO1 TFAM GSR KEAP1 SLC2A5 HMOX1
Column: Table_1.docx-1-mRNA

Paper: PMC11672211
